Source: Rummagene, which extracts columns of genes from supplementary tables. Genes are given as human symbols even where the study used another organism, and not in the table's order.

Genes (119): ABCA13, ABL1, ACTG1, AFF3, ALK, ANKRD30A, ARAF, ARHGAP29, ASXL2, ATM, AURKB, BCL11A, BCOR, BIRC2, BTLA, CACNA1D, CBR1, CD33, CDC73, CDKN2B, CHD3, CKS1B, CNTN5, CPS1, CSMD1, CTCF, CYBA, CYP3A5, DLC1, DNMT3A, DPYD, EIF2AK3, ELN, EMSY, EPHA5, EPPK1, ERRFI1, ETV6, EWSR1, FANCD2, FAP, FGF23, FGFR1, FMR1, FOXA1, FXR1, GKN2, GNAS, GPC3, H1-2, H2BC11, H3-3A, HOXA13, HSPA8, IDH1, IGSF10, IMPG1, ITK, JAK1, KDM3B, KRAS, LAMA2, LRP5, MAGOH, MDM2, MEF2C, MMP2, MSH2, MSH3, MTHFR, MUTYH, MYO3A, NCOR2, NF2, NLRC3, NSD3, NTM, NTRK1, OPCML, PABPC1, PAX7, PDE4DIP, PDK1, PIK3R3, PLK1, PMS2, POLD1, PPP1R17, PRKCB, PTGS1, PTPRK, RAD50, RANBP2, RET, RHOH, RPL22, RUNX1, SBDS, SETDB1, SI, SLIT1, SLX4, SOD2, SRC, SRD5A2, SUCLG1, TAF1L, TCF4, TGFBR1, TGFBR2, TLR4, TMPRSS2, TPR, TSC2, TSHZ2, TYR, USP6, XPC, ZIC3
Column: Table_1.xlsx-Supplementary_table_1-1021_gene_panel
Caption: cholangiocarcinoma and NETs drew our attentions due to the high prevalence of TMB. ( **Supplementary Table 1**)  Patients’ clinicopathological subgroups and immunotherapy related indicators data  Click here for additional data file

Genes (118): ABCB1, ABL2, ACTG2, ADGRA2, AFF4, AGO3, ANKRD30B, ARHGAP35, ARID1A, ATIC, AXIN1, BCL11B, BCL2L11, BIRC3, BLM, BRCA1, BUB1, CACNA1E, CASP8, CBR3, CD5L, CDH1, CDKN2C, CHD4, CLCC1, CNTNAP1, COL26A1, CREB3L1, CSMD3, CTNNA1, CYP19A1, DCC, DMD, DRGX, EGFR, EPHB2, EPS15, ESR1, EZR, FANCG, FASLG, FGF3, FGFR2, FN1, FOXL2, FYN, GLB1L3, GRIN2A, H1-3, H2BC12, H3-5, HOXA3, HSPD1, IDH2, IKBKE, ING1, ITSN1, JAK2, KEL, KMT2C, LCP1, LRP1B, LRP6, MAML2, MDM4, MGA, MMP11, MSH6, MTRR, MYC, NAP1L1, NCSTN, NOD1, NOTCH1, NTRK2, NTRK3, OR11G2, PABPC3, PBX1, PDGFB, PHF6, PIP5K1A, PLXNA1, POLE, PPARG, PPP2R1A, PRKCI, PTGS2, PTPRO, RAD51, RASA1, RHEB, RHOT1, RPTOR, SCUBE2, SDHA, SF1, SIN3A, SLIT2, SMAD2, SOS1, SRGAP1, STAG2, SUCLG2, TAL1, TCL1A, TGFBR3, TLX3, TMEM127, TPM3, TRAF5, TSHZ3, TYRP1, USP8, VEGFA, WIPF1, XRCC1, ZNF217
Column: Table_1.xlsx-Supplementary_table_1-Unnamed_1

Genes (116): ABCC1, ACVR1B, ACVR2A, AHNAK, ANKRD36B, ARID1B, ARID4B, ATP12A, AXIN2, BCL2A1, BMPR1A, BMPR2, BRAF, BRCA2, CADM2, CBFB, CDA, CDK12, CEBPA, CHD6, CLDN18, CNTNAP5, CSNK1A1, CTNNB1, CYP1B1, DDX3X, DNAH6, DTX1, EIF3A, ELAC2, EPC1, EPHB6, ERBIN, EXT1, F8, FANCM, FAT3, FGF4, FGFR1, FGFR3, FNDC4, FOXP1, FZD1, GLI1, GPX1, H1-4, H2BC17, HCLS1, HDAC1, HOXA9, HSPH1, IFNG, IKZF1, INHBA, JAK3, JARID2, KIF5B, KNSTRN, LEF1, LRRC7, LRTM3, MAML3, MAP2K1, MED12, MIB1, MN1, MPL, MUC5B, MYCL, NAV3, NDRG1, NOS3, NOTCH2, NUMA1, OR2T4, PAG1, PALB2, PC, PDILT, PIK3CA, PKD1L2, PLXNB2, POT1, PPP6C, PRKDC, PTK2, PTPRT, RAD51B, RAF1, RASGRP1, RHOA, RIT1, RSPO2, SDHAF2, SEC31A, SF3A1, SLC16A1, SMAD3, SMAD4, SOX10, SRGAP3, STAT3, SULT1A1, TBL1XR1, TCP11, TGM2, TMEM132D, TMPRSS2, TRERF1, TTF1, U2AF1, VDAC2, VHL, WNK1, YBX1, ZNF384
Column: Table_1.xlsx-Supplementary_table_1-Unnamed_2

Genes (119): ABCC11, ACVRL1, AKAP9, AKT1, APEX1, ARID2, ARNT, ATP11B, AXL, BCL2L11, BNC2, BRAF, BRCA1, CAMTA1, CBL, CCNA1, CDH11, CDK4, CHD8, CHEK1, CILK1, CLP1, COL1A1, CRLF2, CSNK1G3, CUL3, CYP1A1, DDX5, DNAJC11, DUSP22, EIF4G3, EME2, EPHA1, ERBB2, ERCC2, EXT2, FAM131B, FAS, FAT4, FGF6, FGFR2, FGFR4, FOXA2, FUBP1, G3BP1, GLI2, GRB7, H2AC6, H3C2, HCN1, HDAC4, HOXC13, IFNGR1, IKZF2, INPP4A, KALRN, KDM5A, KLB, LGALS8, LRRK2, MAP2K2, MAP3K13, MEN1, MIOS, MLH1, MNDA, MRE11, MYB, MYCN, NBPF1, NCOA4, NEB, NOTCH3, NQO1, NUP107, NUTM1, OR4A15, PAK1, PAX5, PCDH18, PER1, PIK3CB, PKHD1, PMS1, POLQ, PPM1D, PRAM1, PRRX1, PTPN13, PTPRU, RAD51C, RBL1, RET, RICTOR, RNF213, RSPO3, SDHB, SEMA3A, SF3A3, SLC1A2, SMARCA4, SMC1A, SOX17, SRSF2, STK11, SUZ12, TBX15, TEC, THBS1, TNFAIP3, TNN, TRIM24, TTL, UBE2D2, VEZF1, WNT5A, WT1, YY1AP1, ZNF521
Column: Table_1.xlsx-Supplementary_table_1-Unnamed_3

Genes (119): ABCC2, ADAM29, AKT2, ALB, APOBEC3B, ASCL4, ASXL1, ATP1A1, B2M, BCL3, BPTF, BRCA1, BRD4, C1QA, CAPN7, CCNB3, CCND1, CDH18, CDK6, CHD9, CHEK2, CLSPN, COL2A1, CRNKL1, CSNK2A1, CYLD, CYP2A13, DEK, DNM2, DYSF, ELF1, EP300, EPHA4, ERBB3, ESR2, EZH2, FAM135B, FAT1, FCGR1A, FGFR3, FH, FKBP5, FOXO3, G3BP2, GAB2, GLI3, GRM3, H2AC11, H4C9, HDAC9, HGF, HOXD11, IFITM1, IGF1R, IKZF3, INPP5D, KAT6A, KDM5C, KLF4, LIFR, LYN, MAP2K4, MAPK3, MET, MKI67, MLH3, MNX1, MS4A1, MYBL2, MYD88, NCAM2, NFATC4, NOTCH2, NOTCH4, NR1I2, NUP210, OR4C6, PAK3, PBRM1, PCLO, PGR, PIK3CG, PLAC8, PMS2, POLR2B, PRDM1, PRKAR1A, PRX, PTPN2, RAB35, RAD51D, RECQL4, RINT1, ROBO1, ROS1, RUNX1T1, SDHC, SEMA3E, SF3B1, SLC22A16, SMARCB1, SMC1B, SPEN, SRSF7, SUFU, SVEP1, TBX22, TENM3, THBS2, TNPO1, TOP1, TRIM58, TUBA3C, UBR5, VIM, WSCD2, XPO1, ZBTB16, ZNF638
Column: Table_1.xlsx-Supplementary_table_1-Unnamed_4

Genes (116): ABCG2, ADAMTS5, ADGRL2, AKT3, AMER1, AMOT, ARAP3, ASH1L, ATM, ATP2B3, BAP1, BCL9, BRCA2, BRD2, C1S, CARD11, CCND2, CCT3, CD74, CDH23, CDK8, CHFR, CIC, CLTC, COL5A1, CRTC1, CTLA4, CYP2C19, DAXX, DHX35, DNMT1, EBF1, ELF3, ELOC, EPAS1, EPHA7, ERBB4, ETS1, FAT2, FCGR2B, FLCN, FLG, FOXQ1, GABRA6, GALNT12, GMPS, GSK3B, H2AC16, HECW1, HLF, HNF1A, HOXD13, IFITM3, IL1RAPL1, IL7R, INPPL1, KAT6B, KDM6A, KIF5B, KLHL6, LZTS1, MAP3K1, MCC, MITF, MPO, MRTFA, MSH2, MYH10, NBN, NCF2, NFE2L2, NPM1, NR2F2, NTRK1, NUP98, OR5L2, PCK1, PCSK6, PHF1, PIK3R1, PLAG1, POM121, PRDM16, PRKN, PSG2, PTCH1, PTPRB, RAC1, RAF1, REL, RNASEL, ROBO2, RSPO2, RUNX2, SDHD, SEMA6A, SFPQ, SLC67A1, SMARCE1, SMURF2, SPOP, SSX1, SYK, SYNCRIP, TERT, THRAP3, TOP2A, TOP2B, TRIO, TUBB3, UGT1A1, WASF3, WWOX, XRCC2, ZC3H11A, ZNF750
Column: Table_1.xlsx-Supplementary_table_1-Unnamed_5

Genes (116): ABRAXAS1, ACACA, ADCY1, ALK, ANGPT1, ARFGEF1, ASMTL, ATR, BARD1, BAZ2B, BCLAF1, BRD3, BRD4, C3orf70, CASP1, CCND3, CCT5, CDK13, CDKN1A, CHI3L1, CNOT3, COL5A2, CREBBP, CRYBG3, CTNNA2, CYP2C8, DDR1, DHX9, DOCK2, ECT2L, EGFR, ELF4, EPCAM, EPHB1, ERCC1, ETV1, FBXW7, FCRL4, FLI1, FLT1, FRG1, GATA2, GATA3, GNA12, GSTM5, H2AC17, HERC2, HMCN1, HOXB13, HSD3B1, IGF2, IL21R, INPP4B, IRF4, KCNJ5, KDR, KIT, KLK1, LPP, MACF1, MAPK1, MCM3, MLH1, MSH3, MSH4, MYH11, NCF4, NCOR1, NFE2L3, NR4A2, NRAS, NTRK2, NUTM2A, OBSCN, OR6F1, PARP1, PCSK7, PDCD1LG2, PIK3C2A, PIK3R2, PLCB1, POM121L12, PREX2, PSIP1, PTCH2, PTPRD, RAC2, RARA, RELN, RNF43, ROBO3, RXRA, SERP2, SERPINB3, SGCZ, SLC22A2, SLC34A2, SMO, SNCAIP, SPRR3, STAG1, SYNE1, TBX3, TCERG1, TFDP1, TJP1, TP53, TP53BP1, TRPC5, TUSC3, UMPS, WDR90, WWP1, XRCC3, ZFP36L1, ZNF804B
Column: Table_1.xlsx-Supplementary_table_1-Unnamed_6

Genes (116): ACIN1, AFF1, ANK3, APC, ARFGEF2, ASPM, ATRX, BBS9, BCL2, BCORL1, BRIP1, BRSK1, CASQ2, CCNE1, CCT6B, CDKN1B, CHD1, CHN1, CNOT4, COL5A3, CRKL, CSF1, CTNND1, CYP2D6, DDR2, DIAPH1, DOCK7, EEF1A1, ELL, EML4, EPHA2, EPHB4, ERCC3, ETV5, FANCA, FCGR2A, FGF10, FLNC, FLT3, FRMPD4, GFRAL, GNA11, GNA13, GSTP1, HEY1, HNRNPDL, HRAS, HSD3B2, IGF2R, IL6, IRF2, IRF6, KCNQ2, KEAP1, KRTAP5-5, LRP2, LSMEM1, MAD1L1, MAML2, MAX, MDH2, MLH3, MLLT3, MSH6, MSN, MYH14, NCK1, NDUFA13, NIN, NRP2, NSD1, NTRK3, OGDH, P2RY8, PASK, PDCD1, PDGFRA, PIK3C2B, PLCG1, PMS1, POTEG, PRF1, PSMB1, PTEN, PTPRF, RAD21, RB1, RFC1, ROCK1, ROS1, RYR1, SERPINA7, SERPINB4, SH3PXD2A, SLC22A3, SNTG1, SOX2, SPSB4, STAT1, TAF1, TCF12, TCF7L2, TENT5C, TERT, TFDP2, TLE1, TP63, TP73, TRRAP, TXNIP, UPF3B, WDTC1, WWP2, ZFHX3, ZFP36L2, ZNF814
Column: Table_1.xlsx-Supplementary_table_1-Unnamed_7

Genes (114): ACTB, AFF2, ANKRD27, AR, ARHGAP26, ASTN1, AURKA, BCAS1, BCL2L1, BCR, BRINP3, BRWD1, BTK, C8orf34, CBLB, CD22, CD274, CDKN2A, CHD1L, CIITA, CNTN1, COPS2, CSF1R, CSF3R, CUX1, CYP3A4, DICER1, DIS3L2, DOT1L, EGR3, ELMO1, EPHA3, EPOR, ERG, ETV6, FANCC, FCGR3A, FGF14, FLT4, FMN2, FUS, GIGYF1, GNAQ, GNG2, GUSB, H2BC5, HIP1, HOXA11, HSP90AA1, HSP90AB1, IGLL5, IL6ST, IRS2, ITGB3, KDM2B, KIT, KMT2A, L3MBTL1, LRP4, MAGI2, MCL1, MECOM, MET, MLLT6, MSR1, MTOR, MYH9, NCOA2, NF1, NKX3-1, NRXN1, NSD2, NTHL1, OMD, P4HB, PAX3, PDCD11, PDGFRA, PDGFRB, PIK3C2G, PLCG2, PMS2, POU2AF1, PRKAA1, PSMB5, PTPN11, PTPRJ, RAD54B, RBM10, RGS3, RPGR, RPS6KB1, RYR2, SETBP1, SETD2, SHH, SLCO1B3, SNX29, SOX9, SPTA1, STAT5A, TAF15, TCF3, TET2, TFE3, TLL2, TPM3, TSC1, TSHR, TYMS, USH2A, XBP1, ZFPM2, ZMAT3
Column: Table_1.xlsx-Supplementary_table_1-Unnamed_8

Paper: PMC7959707
